Gene lists read by software from the paper's tables and supplementary files (Rummagene). Names were converted to human gene symbols, whatever the organism studied; row order is not kept.

Genes (6): ACTB, COL1A1, COL2A1, SOX5, SOX9, VEGFA
Column: materials-07-01342.nxml--Gene
Caption: Life Technologies. Expression of chondrogenic marker genes was determined using the primers listed in **Table 1**  Sequences of primers used in real-time RT PCRACTBSOX5SOX9COL1A1COL2A1VEGFA

Paper: PMC5453082
